Paper: PMC10599017
Gene lists read by software from the paper's tables and supplementary files (Rummagene). Names were converted to human gene symbols, whatever the organism studied; row order is not kept.

Column: 12920_2023_1677_MOESM2_ESM.xlsx-S2-Unnamed_2
Caption: eGenes from the GTEx and Japanese datasets were 8,663 and 3,386, respectively. Among the **2**  Additional file 2: Table S2. eQTL results showing allelic effects in the opposite direction, between the asthmatic and normal eQTL data; Table S3. Results for 148 loci significantly associated with asthma in the GWAS analysis of the UK Biobank for colocalization analysis; Table S4. Results for 11 loci significantly associated with asthma in the GWAS analysis of the Japanese cohort for colocalization analysis; Table S5. Significant colocalization genes of three eQTL datasets; Table S6. Shared eGenes of significant colocalization between GTEx and Japanese; Table S7. Significant results of SMR analysis; Table S8. Significant results of TWAS analysis; Table S9. Asthma susceptibility genes and interacting asthma drugs
Genes (133): HLA-DQA1 GIMAP4 MYCBPAP GOLM1 ZNF217 PM20D1 SIRPG FRA10AC1 TUBB2B RFT1 SFI1 HLA-DRB1 PACSIN2 USP39 BTNL3 ADCY3 MYO5A RIGI TOMM7 POLR1A HLA-C C11orf21 USP35 MUC20 BIN1 ACSF3 ERAP2 NEDD4 CIB1 CYP2D6 TMX1 CHKB SUMF1 AGAP4 TMEM106B OMA1 ARL17A NIPSNAP3A ADTRP SLC35E2B DHFR MICA TOGARAM2 NCR1 MLKL CEACAM21 HERPUD2 ZNF638 NBPF3 CAMTA2 SERINC2 ZNF717 PIGN SPTBN5 LRRC37A2 IFITM5 RRP7A HLA-A PAK1 THBD TRIM5 TBCD PNP BTN3A2 GCC2 D2HGDH HLA-B PITRM1 AFAP1 ABCC5 NDE1 ALDH8A1 NT5DC3 DIP2A C19orf84 SKIC2 ISG15 CCHCR1 ERCC6L2 DZIP3 TCF19 PCGF3 ASAH1 CWF19L2 GRAMD1A CD101 RPA2 EMC10 CDK10 TRIM4 SSU72 SLC12A6 HLA-DRB5 ARSA SETD3 LGALS8 DHRS7 IRF5 HLA-DQB1 CD52 SCAP RYK SEC23B DUT KIF16B PSTPIP2 PCTP RPL9 NSG1 NOL9 MDGA1 PRMT2 PGAP6 CCZ1 COL9A3 AP4M1 RABGAP1L LNPK CD164 POU5F1 MAN1A1 MFGE8 VPS53 HLA-DQA2 PNKD DOCK9 KLHDC4 CD36 ZNF749 NDFIP1 NLRP6 NUDT14 BARD1

Column: 12920_2023_1677_MOESM2_ESM.xlsx-S2-Unnamed_3
Genes (134): PGAP6 KLHDC4 HLA-B BIN1 NOL9 DUT USP39 HLA-A NEDD4 RFT1 LNPK ARSA ALDH8A1 HLA-DQB1 ZNF217 MYCBPAP CD36 POU5F1 MICA CAMTA2 SEC23B SCAP GIMAP4 GOLM1 NBPF3 IRF5 BTNL3 HERPUD2 CEACAM21 MUC20 PNKD NDFIP1 MYO5A PNP ISG15 NIPSNAP3A NLRP6 ARL17A CDK10 CD164 NSG1 SSU72 ERCC6L2 NT5DC3 VPS53 CCZ1 PITRM1 SERINC2 FRA10AC1 TOMM7 ADTRP THBD RPA2 SETD3 CCHCR1 DHRS7 MFGE8 TMEM106B GCC2 ZNF749 KIF16B PCGF3 TRIM5 CIB1 HLA-C SUMF1 RYK ASAH1 PRMT2 TOGARAM2 C19orf84 BTN3A2 ZNF638 HLA-DQA2 GRAMD1A SKIC2 CYP2D6 ABCC5 LGALS8 CD52 NUDT14 PIGN POLR1A AFAP1 NDE1 RRP7A LRRC37A2 SIRPG PM20D1 PCTP DIP2A TRIM4 TCF19 EMC10 IFITM5 ACSF3 AP4M1 HLA-DRB1 MAN1A1 ADCY3 DHFR PSTPIP2 SLC35E2B OMA1 CWF19L2 SPTBN5 TUBB2B USP35 PACSIN2 PAK1 CD101 D2HGDH SLC12A6 DZIP3 TBCD TMX1 DOCK9 SFI1 HFE RABGAP1L MLKL C11orf21 RPL9 COL9A3 ERAP2 NCR1 BARD1 MDGA1 HLA-DQA1 HLA-DRB5 AGAP4 RIGI CHKB ZNF717

Column: 12920_2023_1677_MOESM2_ESM.xlsx-S2-Unnamed_6
Genes (17): LGALS8 HLA-DQA2 CCHCR1 NDE1 BTNL3 PRB3 THBD LRRC37A2 PSTPIP1 ZNF749 CEACAM21 PKHD1L1 PNP SUMF1 PCTP HLA-DPA1 TRIM4

Column: 12920_2023_1677_MOESM2_ESM.xlsx-S2-Unnamed_7
Genes (18): THBD NDE1 AGAP4 HLA-DPA1 PSTPIP1 BTNL3 HLA-DQA2 LRRC37A2 TRIM4 PKHD1L1 PRB3 ZNF749 LGALS8 PCTP CEACAM21 SUMF1 CCHCR1 PNP

Column: 12920_2023_1677_MOESM2_ESM.xlsx-S5-Unnamed_3; 12920_2023_1677_MOESM2_ESM.xlsx-S5-Unnamed_4
Genes (75): TNFSF15 RBM15B DMWD POLG2 ADAM19 GNGT2 POLI TARS2 MEI1 GSAP ADORA1 TNFSF13 RERE DEF6 H2BC5 ZNF76 SEPTIN8 ING5 FCER1G HOXB4 PRIM1 ADO H1-3 OIP5 CRAT EEFSEC PTPA RMP64 HOXB3 SNX32 CHAF1A ORMDL3 TSLP RPS26 MED24 SCAF8 KIF3A LBH PRXL2B PVALB MMEL1 KCNH4 SIK2 ARRDC1 CD200R1L TRAF3 ACAD10 KAT2A HOXB2 LCLAT1 TAF11 ARFRP1 NDUFS2 CEP95 TEF FADS2 TMEM258 NDFIP1 STMN3 SPPL3 ITPKB ZBTB38 MINDY1 SUOX PDLIM4 SPOUT1 AHI1 DDX5 NEU4 FCGR3A MYRF FADS1 CD70 TINAGL1 RCOR1

Column: 12920_2023_1677_MOESM2_ESM.xlsx-S6-Unnamed_1; 12920_2023_1677_MOESM2_ESM.xlsx-S6-Unnamed_2
Genes (15): ADORA1 HOXB4 AHI1 DDX5 FCER1G POLI TNFSF13 POLG2 ZNF76 CHAF1A RPS26 KIF3A DEF6 SEPTIN8 CEP95

Column: 12920_2023_1677_MOESM2_ESM.xlsx-S7-Unnamed_3; 12920_2023_1677_MOESM2_ESM.xlsx-S7-Unnamed_4
Genes (18): DEF6 TEF SUOX ADORA1 DDX5 RERE ORMDL3 RPS26 MED24 GSDMB H2BC5 MEI1 FCER1G AHI1 BTN3A2 DCAKD SLC25A46 FADS2

Column: 12920_2023_1677_MOESM2_ESM.xlsx-S8-Unnamed_1; 12920_2023_1677_MOESM2_ESM.xlsx-S8-Unnamed_2
Genes (16): LCLAT1 TDRKH ABCB9 CCS BTN3A2 MUC20 DCAF4 TTC21B INPP5B AHI1 TP53I11 BLTP1 MYRF RPS26 GSDMB TUBG2

Column: 12920_2023_Article_1677.nxml--Ensemble_ID; 12920_2023_Article_1677.nxml--Gene_symbol
Caption: and European asthma-GWAS signals (36 genes) or Japanese asthma-GWAS signals (4 genes) (Additional File **2**)  Korean asthma-specific colocalization genesMYRFDMWDGSAPHOXB2OIP5NEPROFCGR3AARRDC1AC124944.3
Genes (8): HOXB2 OIP5 ARRDC1 DMWD RMP64 MYRF FCGR3A GSAP
